Gene lists read by software from the paper's tables and supplementary files (Rummagene). Names were converted to human gene symbols, whatever the organism studied; row order is not kept.

Genes (1692): AAK1, ABCC4, ABCD3, ABHD17C, ABHD4, ABI2, ABL1, ABTB3, ACACA, ACBD3, ACOX1, ACP3, ACSS3, ACTA2, ACTB, ACTG1, ACTR2, ACTR3B, ACTR3C, ADA, ADAM10, ADAM12, ADAM19, ADAM23, ADAM33, ADAM9, ADAMTS1, ADAMTS12, ADAMTS18, ADAMTS19, ADAMTS6, ADAMTS7, ADAT2, ADD2, ADGRA2, ADGRA3, ADGRG1, ADGRL2, ADNP, AFG2A, AGK, AGL, AGPAT4, AGPAT5, AGTPBP1, AHDC1, AHI1, AHNAK, AKTIP, ALAD, ALDH1L2, ALDH7A1, ALDOA, ALG8, AMOT, AMPH, ANAPC1, ANAPC10, ANAPC4, ANAPC7, ANKRD13B, ANKRD36, ANKRD36B, ANKRD36C, ANKS1A, ANTXR1, ANXA1, ANXA2, ANXA3, ANXA6, AP1M2, AP2M1, AP4E1, AP5B1, APLP2, APOE, AR, ARAP2, ARB2A, ARCN1, ARF1, ARF6, ARFGEF3, ARHGAP19, ARHGAP23, ARHGAP27, ARHGAP29, ARHGAP42, ARHGAP5, ARHGAP6, ARHGAP8, ARHGEF10, ARHGEF17, ARHGEF40, ARHGEF5, ARHGEF7, ARID1A, ARID3A, ARL4C, ARL6IP1, ARLN, ARMC8, ARPC5, ARRDC3, ARSB, ASCC3, ASGR1, ASIC1, ASPH, ATAD2B, ATF7IP2, ATG2A, ATL2, ATM, ATMIN, ATP10D, ATP11C, ATP13A1, ATP2B1, ATP5MC2, ATP6AP2, ATP8B1, ATP9B, ATRNL1, ATXN1, ATXN10, ATXN7L3B, AUP1, AXIN2, AXL, B3GALT1, B4GALT1, BABAM2, BAMBI, BASP1, BAZ2A, BBS9, BCAT1, BCL2L14, BCL7C, BEX3, BGN, BHLHE40, BICRA, BIK, BIVM, BMP1, BMP2K, BOD1L1, BRAF, BTBD1, BTBD3, BUB1, BZW2, C1GALT1, C21orf58, C2orf42, C2orf72, C3orf70, C6orf132, C6orf141, C6orf62, CACHD1, CACNA2D1, CACNG4, CALCOCO1, CALM1, CALR, CALU, CAMK1D, CAMK2D, CANX, CAPN15, CAPN2, CASKIN2, CAST, CASZ1, CC2D2A, CCDC102B, CCDC138, CCDC150, CCDC183, CCDC186, CCDC47, CCDC6, CCDC88A, CCDC88C, CCN1, CCNF, CCNG1, CCNH, CCNJL, CCSAP, CCSER1, CD164, CD24, CD47, CD55, CD9, CD99, CDC42BPA, CDC42BPG, CDC42EP3, CDC50A, CDCP1, CDH1, CDH10, CDH11, CDH2, CDH24, CDH3, CDH4, CDK14, CDK17, CDK2, CDK8, CDKAL1, CDON, CDRT4, CDS1, CDV3, CEACAM21, CECR2, CELF1, CELSR1, CEMIP2, CENPI, CENPP, CEP170, CEP170B, CEP83, CERS5, CERS6, CGN, CHCHD3, CHCHD6, CHD1L, CHD9, CHML, CHMP1B, CHN1, CHPF, CHRM2, CHRM3, CHST15, CHSY1, CLCN5, CLDN4, CLDN6, CLDN7, CLIC4, CLIP1, CLN6, CLOCK, CLTC, CLU, CLYBL, CMC2, CMSS1, CMTR2, CNDP2, CNOT12, CNTNAP1, CNTNAP3, COA1, COBL, COL17A1, COL18A1, COL23A1, COL25A1, COL26A1, COL27A1, COL3A1, COLEC12, COMMD1, COPA, COPB1, COPB2, COPG1, COPG2, COTL1, CPD, CPNE2, CPNE3, CPNE8, CPQ, CPT1A, CPXM1, CREB5, CRTAP, CRTC1, CRYBG1, CRYBG2, CSDE1, CSTF3, CTDSPL, CTIF, CTNNB1, CTNND1, CTSD, CTSL, CTSV, CUEDC1, CUL4B, CXADR, CXXC5, CYB561, CYB5R1, CYFIP2, CYP27C1, CYP51A1, CYTH1, CYYR1, DAAM2, DAG1, DBF4B, DBI, DCAF6, DCAKD, DCBLD2, DCK, DCP2, DDB1, DDB2, DDX10, DDX17, DDX3Y, DDX6, DEAF1, DEGS1, DENND2A, DENND2B, DENND4B, DENND5B, DGCR2, DGKD, DGKH, DGKZ, DHX30, DIAPH1, DIAPH2, DICER1, DIRAS2, DLG1, DLGAP1, DMKN, DNA2, DNAAF5, DNAH14, DNAH5, DNAJC15, DNAJC21, DNAJC3, DNAJC6, DNM1, DNM3, DOCK10, DOCK9, DOK4, DOP1B, DOT1L, DPP10, DPY19L1, DPYD, DPYSL5, DRAM1, DSC2, DSG2, DSP, DSTN, DTNA, DTNB, DVL2, DVL3, DYNC1H1, DYNC1LI2, DYNLL2, DZIP1, E2F3, E2F5, E2F7, EBF2, ECE1, ECHDC2, ECT2, EDEM1, EDF1, EDNRA, EEF1A1, EEF1AKMT2, EEF1E1, EEF1G, EEF2, EEFSEC, EFCAB14, EFEMP1, EFNA5, EFNB1, EGLN1, EHBP1, EHD3, EHMT1, EIF1, EIF2AK1, EIF2AK2, EIF2B3, EIF3A, EIF3H, EIF4A2, EIF4B, EIF4E, EIF4G1, EIF4G2, EIF4G3, EIF5A, ELAVL1, ELAVL2, ELF1, ELF2, ELFN1, ELMOD1, ELOVL2, ELOVL6, EMILIN2, EML4, EMP2, EMSY, ENAH, ENO1, ENPP1, ENTPD1, EOGT, EPAS1, EPB41L2, EPB41L3, EPB41L4A, EPB41L4B, EPCAM, EPHA1, EPHA2, EPHA3, EPN2, EPPK1, EPRS1, EPS15, EPS8L2, EPSTI1, ERBB4, ERCC8, ERGIC1, ERP29, ERRFI1, ESRP1, ESRP2, ETV3, EVL, EXOC8, EXPH5, EXTL3, EYA4, EZR, F11R, F2RL1, FAM111A, FAM117B, FAM13A, FAM168A, FAM171A1, FAM193A, FAM20A, FAM216A, FAM217B, FAM222B, FAM3C, FAM50A, FANCA, FANCC, FANCL, FAP, FARP1, FARS2, FARSB, FAS, FAT3, FBLN1, FBN2, FBRSL1, FBXL7, FBXO22, FBXO30, FBXW11, FCHSD2, FDFT1, FDPS, FECH, FGD3, FGF2, FGFR2, FHL3, FIGNL2, FKBP5, FLII, FLRT2, FLRT3, FMR1, FNBP1, FNBP1L, FOS, FOXJ2, FOXK1, FOXO3, FOXO4, FOXP2, FRAS1, FRMD3, FRMD4A, FRMD6, FST, FTH1, FTO, FURIN, FUT8, FUT9, FXN, FYCO1, GAB1, GAB2, GABRB3, GABRG3, GABRP, GALNT10, GALNT17, GALNT3, GALNT6, GAN, GANAB, GAPDH, GARNL3, GAS6, GATA2, GATA3, GCC1, GCLC, GCLM, GCNT2, GDF11, GFPT1, GFPT2, GGA1, GIPC2, GLB1, GLCE, GLDC, GLI2, GLI3, GLS, GLUD2, GMDS, GNA12, GNB3, GNG10, GNS, GOLGA2, GOLGA3, GOLGA4, GOLGA8A, GOLGB1, GOLM1, GPC4, GPC5, GPC6, GPHN, GPM6A, GPR160, GPSM1, GRAMD2A, GRB14, GREB1, GREB1L, GRHL2, GRIA1, GRID1, GRIK4, GRIN2A, GRK5, GRN, GSDME, GSE1, GSK3B, GTF2F1, GTF2F2, GTF2I, GTF2IRD1, GUCY1A1, GUCY1A2, GXYLT2, GYS1, H3-3A, H3-3B, HACE1, HADH, HAND1, HAP1, HDAC7, HDGF, HDGFL3, HDHD3, HDLBP, HELLS, HELZ, HERPUD1, HEXIM1, HFM1, HHAT, HHIP, HIBCH, HIC2, HID1, HIGD1A, HINT3, HIVEP3, HLA-E, HLTF, HM13, HMBOX1, HMGA2, HMGCR, HMGCS1, HNRNPA1, HNRNPA3, HNRNPH2, HNRNPUL2, HOMER3, HOOK1, HOOK2, HOXB3, HOXB4, HOXB7, HOXB8, HOXB9, HPN, HPRT1, HS3ST3B1, HS6ST2, HSD17B4, HSD17B7, HSP90AA1, HSP90AB1, HSP90B1, HSPA13, HSPA5, HSPA8, HSPD1, HTR1E, HTR1F, HYCC1, IARS1, ICE1, ID1, ID2, ID4, IDH1, IDI1, IFNAR2, IFNLR1, IGDCC4, IGF2, IGF2BP1, IGF2BP2, IGFBP3, IGFBP7, IGSF3, IL17RD, IL4I1, IL6ST, INHBA, INKA2, INSC, INSYN2A, INTS6L, IP6K3, IPO11, IPO7, IQGAP1, IQSEC1, IRF3, IRF6, ISM1, ITGA1, ITGB4, ITIH5, JAG1, JARID2, JAZF1, JDP2, JMJD1C, JPT1, JPT2, JUP, KANSL1, KANTR, KATNAL2, KAZN, KCNB2, KCNIP1, KCNIP4, KCNJ6, KCNK1, KCNK6, KCNQ1, KCNV1, KDM2B, KHDRBS3, KHNYN, KIAA0586, KIAA1217, KIAA1958, KIF15, KIF18A, KIF18B, KIF1A, KIF1B, KIF4A, KIFC2, KIRREL1, KITLG, KLC1, KLF12, KLF5, KLF6, KLHL13, KLHL18, KLHL8, KLHL9, KLRG1, KMT2A, KMT2E, KPNA1, KPNA2, KPNB1, KRAS, KRT18, KRT19, KRT7, KRT8, KTN1, KYAT1, L1CAM, L1TD1, LAMA1, LAMB1, LAMB4, LAMC2, LAMP1, LAMP2, LAPTM4B, LARGE1, LARGE2, LARP1, LARS2, LCP1, LDLR, LDLRAD3, LEF1, LENG8, LEPROT, LGALS3, LHFPL6, LIMA1, LIMK2, LIMS1, LIN28A, LIN28B, LIN9, LINGO1, LMAN1, LMBRD1, LMF1, LMO4, LOC122539214, LOC128125822, LPCAT2, LPP, LRATD2, LRCH3, LRFN2, LRIG1, LRIG3, LRMDA, LRP1B, LRP2, LRP4, LRP6, LRRC20, LRRC28, LRRC37A2, LRRC3B, LRRC7, LRRC8C, LRRFIP2, LSAMP, LSM12, LSR, LUC7L, LUZP1, LY6E, LYPD6, LYPD6B, LYRM4, MACC1, MACROD2, MACROH2A1, MAFF, MAGED2, MAL2, MAMDC2, MAMDC4, MAML2, MAN1A2, MAN1C1, MANBA, MAP3K1, MAP3K4, MAP7, MAP9, MAPK10, MAPK4, MAPK8, MAPKAP1, MAPRE1, MARS1, MARVELD2, MARVELD3, MATN2, MAVS, MBD4, MBD5, MBNL3, MCC, MCCC2, MCFD2, MCM7, MCOLN3, MCTP2, MDGA1, MDK, ME1, ME3, MECP2, MED13L, MEF2A, MEGF6, MEIS1, MEMO1, MEOX1, MET, METTL8, MFAP5, MFGE8, MGAT5, MIA3, MIB2, MICALL2, MICU3, MINDY2, MIPOL1, MLEC, MLLT3, MLST8, MLXIP, MMP14, MNAT1, MOCS1, MON1B, MORC4, MORF4L2, MPHOSPH6, MPHOSPH8, MPHOSPH9, MPP1, MPP7, MPZL1, MRC2, MRFAP1, MRFAP1L1, MRPL42, MRPS6, MRS2, MSANTD2, MSI2, MSX2, MTA1, MTCL2, MTMR10, MTOR, MTPN, MUC19, MXRA5, MYADM, MYH14, MYH9, MYL6, MYO1B, MYO1C, MYO5B, MYO5C, N4BP2, N4BP2L2, NABP1, NALF1, NARS2, NAV1, NBEA, NBPF26, NCAPD3, NCKAP5, NCOA3, NCOA7, NCOR2, NCS1, NDUFAF2, NDUFAF6, NECTIN1, NEDD4, NELL1, NETO2, NEU1, NEURL1B, NF1, NFATC2, NFE2L1, NHSL1, NHSL2, NHSL3, NID1, NID2, NIPAL1, NKAP, NKTR, NLGN2, NLGN4X, NOL10, NOL4L, NONO, NOS1AP, NOTCH2, NOVA1, NPEPPS, NPNT, NR2F2, NR6A1, NRAS, NRK, NRP2, NSL1, NSRP1, NSUN7, NTNG1, NUCB1, NUCB2, NUCLEOLIN, NUDT4, NUFIP2, NUMA1, NUP210, NUP35, NUP50, NUP93, NUP98, NXN, OAZ1, OBSL1, OCA2, OCLN, OLFM2, OLFML2B, OS9, OSBP, OSBPL3, OSBPL9, OXR1, P2RY2, P2RY6, P4HB, PABIR1, PABPC1, PABPN1, PACS1, PAG1, PANK1, PANK4, PAPOLA, PARD3, PARD6B, PARD6G, PARG, PARM1, PARPBP, PATJ, PAWR, PAX3, PBDC1, PBX3, PCCA, PCDH7, PCDHGA2, PCNX1, PCOLCE, PCSK2, PCSK5, PCYOX1, PDE3B, PDE4DIP, PDGFC, PDGFRB, PDGFRL, PDHA1, PDIA3, PDIA6, PDLIM5, PDLIM7, PDP2, PDSS1, PDZD2, PEAK1, PEAR1, PEG10, PELI1, PELO, PER1, PERP, PFKFB2, PFKFB3, PFKL, PGM3, PGRMC2, PHACTR4, PHC2, PHF14, PHF21B, PHF3, PHLDB1, PI4K2B, PIAS2, PIDD1, PIGN, PIK3C2A, PIK3C2G, PIK3R3, PIP5K1B, PIP5K1C, PITPNC1, PJA1, PKD1, PKD2, PKIB, PKNOX1, PKNOX2, PKP2, PKP4, PLA2G12A, PLAGL1, PLCB4, PLCG1, PLCH1, PLCXD3, PLD3, PLEC, PLEKHA6, PLEKHA7, PLEKHB2, PLEKHG2, PLEKHG4B, PLPP1, PLSCR5, PLXNB1, PNISR, PNRC2, PODXL, POGLUT2, POGLUT3, POLD1, POM121, POM121C, PON2, POT1, POTEE, PPARG, PPHLN1, PPL, PPP1R13L, PPP1R2, PPP1R21, PPP1R3B, PPP2R2B, PPP3CA, PPRC1, PRDX1, PRDX6, PREX2, PRIM2, PRKAA2, PRKAB2, PRKCA, PRKCH, PRLR, PRPF8, PRR15, PRRC2C, PRRG4, PRSS12, PRSS23, PRSS8, PSAP, PSD3, PSMA1, PSMD2, PSME4, PSTPIP2, PTBP2, PTCH1, PTCHD4, PTDSS1, PTGFRN, PTMA, PTN, PTPN3, PTPRA, PTPRD, PTPRE, PTPRF, PTPRG, PTPRS, PTTG1IP, PXDC1, QSER1, QTMAN, R3HDM1, RAB11FIP1, RAB11FIP4, RAB13, RAB20, RAB30, RAB3IP, RAB4B, RACK1, RAD18, RAD50, RAD54B, RAI1, RALBP1, RALY, RALYL, RANBP17, RANBP2, RANBP3, RAP1GDS1, RAPGEF1, RAPGEFL1, RASA1, RASA3, RASAL2, RASGEF1B, RASGRF2, RASGRP1, RASSF2, RB1, RBFOX1, RBFOX2, RBM26, RBM39, RBM4, RBM47, RCAN3, RCN1, RDX, REDIC1, REEP1, RELN, RESF1, REV3L, REXO2, RFTN1, RFX3, RFX7, RGL1, RGMA, RGS20, RGS3, RGS7, RHOBTB3, RHOU, RHPN2, RIMKLB, RIMOC1, RNF128, RNF144A, RNF152, RNF44, RNFT2, RNGTT, RNPEP, ROCK2, ROR1, RORA, RPL12, RPL13A, RPL14, RPL15, RPL19, RPL23, RPL3, RPL4, RPL5, RPL7, RPLP0, RPS12, RPS23, RPS27A, RPS3, RPS4X, RPS6, RPS6KA4, RPS8, RPTOR, RRAGC, RRBP1, RREB1, RRS1, RSKR, RSU1, RTCB, RTEL1, RUNX1T1, RYBP, S100A10, SACK1B, SACK1H, SALL1, SALL3, SAR1A, SATB1, SBSPON, SC5D, SCAF11, SCAF4, SCAF8, SCD, SCHIP1, SCLT1, SCMH1, SCML2, SCNN1A, SDC2, SDC4, SDCBP, SDHAF3, SDK1, SDK2, SECISBP2L, SEMA3A, SEMA5A, SEMA6A, SEMA6D, SEPTIN11, SEPTIN8, SERBP1, SERINC1, SERINC5, SERP1, SERPINB9, SERTAD2, SET, SETBP1, SF3B1, SF3B2, SFMBT2, SFT2D2, SFXN5, SGPP1, SH2B3, SH2D3A, SH2D3C, SH2D4A, SH3BGRL2, SH3BP5, SH3KBP1, SHANK3, SHLD2, SHROOM3, SHTN1, SIAH2, SINHCAF, SKA2, SKA3, SLC12A2, SLC15A1, SLC16A1, SLC16A10, SLC16A2, SLC16A5, SLC17A5, SLC18B1, SLC22A3, SLC25A12, SLC25A21, SLC25A32, SLC26A3, SLC27A2, SLC27A6, SLC2A14, SLC2A3, SLC30A8, SLC38A1, SLC38A12, SLC38A2, SLC39A7, SLC3A2, SLC40A1, SLC41A3, SLC44A2, SLC4A2, SLC4A7, SLC4A8, SLC5A3, SLC6A15, SLC6A16, SLC6A6, SLC7A2, SLC7A5, SLC7A8, SLC9A1, SLFN13, SLIT1, SLIT2, SLK, SLTM, SMARCA2, SMARCA4, SMARCA5, SMARCB1, SMARCC1, SMG9, SMTN, SMYD3, SNAP25, SNCAIP, SNRNP40, SNX12, SNX18, SNX27, SNX29, SNX9, SON, SORBS1, SORCS2, SORT1, SOX13, SOX5, SOX7, SPARC, SPATS2, SPC25, SPDYA, SPEG, SPIDR, SPINT1, SPINT2, SPIRE1, SPP1, SPPL2A, SPRED1, SPRED2, SPRY1, SPRY2, SPRYD4, SPSB4, SPTAN1, SQLE, SQSTM1, SRFBP1, SRGAP2, SRGAP2B, SRGAP2C, SRGAP3, SRP54, SRSF5, SSBP2, SSBP3, SSR1, SSX2IP, ST13, ST14, ST3GAL1, ST3GAL2, ST3GAL3, ST3GAL5, ST3GAL6, ST6GAL1, ST6GALNAC3, ST6GALNAC5, ST7L, STAC, STAP2, STARD4, STARD9, STAT2, STAT3, STAT5B, STC2, STIM1, STK10, STK17A, STK33, STK39, STON2, STRA6, STRN, STS, STT3B, STX3, STX7, STXBP2, STXBP4, SUCO, SUDS3, SUFU, SUGCT, SUGP2, SUPT5H, SURF4, SUSD6, SVIL, SYDE2, SYF2, SYK, SYMPK, SYNE1, SYNE2, SYNE3, SYNGAP1, SYNJ1, SYNJ2BP, SYTL5, TACC1, TAMM41, TANGO6, TAOK3, TARBP1, TAX1BP1, TBC1D22B, TBC1D31, TBCD, TBKBP1, TBL1X, TBL1XR1, TBX15, TBX3, TCEAL4, TCEAL9, TCF12, TCF3, TCF7L1, TDP1, TEAD1, TEAD2, TEAD4, TEK, TENM2, TENM3, TENM4, TES, TESK2, TFAP2B, TFAP2C, TGFBR2, TGFBR3, TGOLN2, THADA, THBS3, THRB, THSD4, TIAM1, TINAGL1, TJP2, TJP3, TLCD2, TM9SF2, TMBIM6, TMED10, TMED2, TMED7, TMED9, TMEM120B, TMEM131L, TMEM132A, TMEM141, TMEM154, TMEM245, TMEM259, TMEM62, TMEM87B, TMF1, TMOD3, TMPPE, TMT1A, TMTC2, TMTC3, TNFAIP3, TNFRSF10D, TNIK, TNPO1, TNPO2, TNRC6A, TNRC6C, TNS1, TNS2, TOMM20, TOP3B, TOR1AIP2, TOX, TP53BP2, TPD52, TPD52L1, TPM2, TPM3, TPR, TPT1, TRABD2B, TRAF4, TRAP1, TRDMT1, TRIB2, TRIM33, TRIM4, TRIM58, TRIM9, TRIO, TRMT9B, TROAP, TRPM3, TRPM7, TSC2, TSPAN11, TSPAN15, TSPAN18, TSPYL1, TSPYL2, TTC17, TTC21B, TTC23, TTC27, TTC28, TTL, TTYH3, TUBA1B, TUBB, TUBB2B, TUBB4B, TUG1, TUSC3, TVP23C, TVP23C-CDRT4, TWF1, TYW1, TYW1B, UBAC2, UBAP2, UBC, UBE2D2, UBE2E3, UBE2H, UBE2J1, UBE2R2, UBE3D, UBL3, UBQLN2, UBTD1, UBXN4, UCK2, UFL1, UFM1, UGP2, UGT8, UNC13C, UNC5C, UNK, USO1, USP1, USP13, USP25, USP3, USP31, USP8, USP9X, UTP20, UTP3, UTP4, UVRAG, VAT1, VAV2, VCAN, VCP, VIT, VLDLR, VOPP1, VPS35, VPS4B, VRK1, VTCN1, VWA1, VWA8, VWCE, WARS1, WDR1, WDR35, WDR62, WDR7, WDR75, WIPF1, WIZ, WNT3, WWC1, WWC3, XXYLT1, YAP1, YEATS2, YIPF5, YTHDC1, YWHAB, YWHAZ, ZBED6, ZBTB16, ZBTB20, ZBTB34, ZBTB46, ZC3H13, ZC3H7B, ZC3HAV1, ZC4H2, ZCCHC24, ZEB1, ZFHX2, ZFP42, ZFPM2, ZFYVE9, ZHX3, ZIC3, ZKSCAN1, ZMAT3, ZMIZ2, ZMYM4, ZNF114, ZNF195, ZNF217, ZNF250, ZNF254, ZNF331, ZNF346, ZNF385B, ZNF395, ZNF423, ZNF44, ZNF462, ZNF468, ZNF512, ZNF516, ZNF519, ZNF521, ZNF532, ZNF608, ZNF609, ZNF611, ZNF618, ZNF638, ZNF644, ZNF670, ZNF678, ZNF680, ZNF695, ZNF708, ZNF710, ZNF721, ZNF730, ZNF761, ZNF804A, ZNF83, ZNF875, ZNRF1, ZRANB3, ZSWIM6, ZYX
Column: mmc6.xlsx-Overlap-Overlap

Genes (1083): A2ML1, A4GALT, AADACL3, ABCA13, ABCA4, ABHD11, ABHD5, ABTB2, ACADL, ACAN, ACE2, ACER2, ACHE, ACKR2, ACKR3, ACOT4, ACOXL, ACP3, ACTC1, ACTR3C, ADAM18, ADAM8, ADAMTSL2, ADAMTSL4, ADAMTSL5, ADCY10, ADCY5, ADGRE5, ADGRG1, ADGRG5, ADIRF, ADORA2B, ADRA1B, AIRE, AK7, AKAP14, ALDH3B2, ALLC, ALOX15, ALOX15B, ALOX5, ALOXE3, ALPG, AMZ1, ANGPT4, ANKRD18A, ANKRD2, ANKS1A, ANOS1, ANXA3, ANXA9, AP1M2, APBB1IP, APOA1, APOA2, APOBEC3G, APOBEC3H, APOBR, APOL1, APOL4, AQP3, ARC, ARFGEF3, ARHGAP27, ARHGAP30, ARHGAP40, ARHGAP8, ARRDC1, ART3, ART4, ATAD3C, ATP10D, ATP1A4, ATP2A3, ATP6V0A4, ATP6V0D2, ATP6V1C2, ATP8B1, AVPI1, AVPR1A, B3GNT9, B4GALNT3, BAIAP2L1, BAIAP3, BCAN, BCL11B, BEAN1, BHLHA15, BHLHE40, BHLHE41, BICDL1, BIK, BIN2, BLNK, BMP6, BNIPL, BSND, BST2, BTBD16, BTK, C10orf95, C12orf75, C19orf33, C19orf67, C1QTNF9B, C1orf105, C1orf115, C1orf116, C1orf21, C1orf210, C1orf94, C2orf15, C2orf72, C3orf70, C3orf80, C6orf132, C7orf57, C8G, CA12, CA2, CA5B, CACNA1B, CACNG4, CAGE1, CALHM2, CAMSAP3, CAPN12, CAPN6, CAPN8, CARD14, CARMIL2, CASP4, CASR, CATSPERB, CATSPERG, CBLC, CBX7, CCKBR, CCNE1, CCNI2, CCNO, CCR7, CCSAP, CCSER1, CD164L2, CD274, CD300A, CD55, CD8B2, CD9, CDC42BPG, CDC50B, CDCP1, CDH1, CDH10, CDH11, CDH16, CDH5, CDH7, CDKN1C, CDS1, CEACAM1, CEBPA, CEBPB, CEP170B, CERCAM, CFAP300, CFD, CFH, CGA, CGB3, CGB5, CGB7, CGB8, CGN, CGREF1, CHI3L2, CHST8, CIMAP1B, CIMAP3, CKMT1A, CKMT1B, CKMT2, CLDN3, CLDN4, CLDN6, CLDN7, CLDN9, CLIC3, CLIC5, CMTM8, CNPY1, CNTN2, COBL, COL19A1, COPZ2, CPM, CR2, CRB3, CRYBB3, CRYBG1, CRYBG2, CRYM, CSF2RA, CSF2RB, CSF3R, CSGALNACT1, CSMD1, CST1, CST6, CTSH, CTSL, CTSV, CTXND1, CXCL11, CXCL16, CXCR6, CYP11A1, CYP19A1, CYP26A1, CYP2C18, CYP2C19, CYP2J2, CYRIA, CYSLTR2, DACT2, DAO, DAW1, DBNDD1, DCAF6, DCDC2, DDR1, DEGS2, DENND1C, DENND2D, DEPP1, DHDH, DHRS2, DHRS9, DIO3, DLGAP2, DLX3, DLX4, DLX6, DMKN, DNAH3, DNAH8, DNAJC5B, DNAJC6, DNASE2, DOCK9, DPEP2, DPP4, DPYD, DRC10, DRC11, DTX3L, DUOX1, DUOXA1, DUSP13B, DYSF, E2F8, EAF2, ECHDC2, EDNRB, EEF1A2, EEIG1, EFCAB13, EGFLAM, EGLN3, ELMO1, ELOVL7, EMP2, EN2, ENDOU, ENPEP, ENPP1, ENPP5, ENTPD1, ENTPD3, ENTREP1, EOMES, EPAS1, EPB41L4B, EPCAM, EPHA1, EPHA10, EPHX3, EPN3, EPO, EPS8L1, EPS8L2, EPSTI1, ERBB3, ERICH5, ERRFI1, ERVFRD-1, ERVH48-1, ERVMER34-1, ERVV-1, ERVV-2, ERVW-1, ESRP1, ESRP2, ESRRG, ESX1, EVPL, EXPH5, EZR, F10, F11R, FA2H, FAAH2, FADS3, FADS6, FAM151A, FAM184A, FAR2, FAT2, FBXL8, FBXO27, FBXO32, FDX1, FGD3, FGF11, FGF5, FGR, FHDC1, FIBCD1, FLVCR2, FMNL1, FOLR1, FOXA1, FOXA3, FOXD4, FOXI1, FOXI3, FOXL2, FOXL2NB, FOXO4, FOXO6, FREM1, FRMD3, FRMPD1, FRRS1, FST, FURIN, FXYD3, FYB1, FYB2, FZD5, GAB2, GABBR2, GABRA2, GABRP, GADD45G, GALNT3, GALNT6, GARIN1B, GARIN4, GASK1A, GAST, GATA2, GATA3, GATM, GBGT1, GBP1, GCM1, GCM2, GCNT1, GDF15, GDPD2, GDPD5, GFRA2, GIPC2, GJB3, GJB5, GJD2, GJD3, GLA, GLB1, GLCCI1, GLDN, GLS2, GLUD2, GNA14, GOLGA6L9, GOLT1A, GPAT3, GPR143, GPR146, GPR157, GPR158, GPR37L1, GPR68, GPR78, GPR87, GPRC5A, GPRIN2, GRAMD2A, GRAMD2B, GRB7, GRHL1, GRID2IP, GRIN1, GRM3, GRTP1, GSKIP, GSTA3, GUCY2C, GUCY2D, H1-2, H2BC12, H2BC18, H2BC26, H3Y1, HAP1, HAS1, HEATR4, HERC6, HES2, HEXIM1, HHIPL2, HID1, HLA-B, HLA-G, HMOX1, HMX1, HNF4A, HOOK1, HOPX, HPCAL1, HPGD, HPN, HPSE, HS3ST1, HSD17B1, HSH2D, HSPA1B, HSPA2, HSPA6, HSPB8, HTR1D, HTR4, HTRA4, ICAM5, IFI16, IFI35, IFI6, IFIH1, IFIT1, IGFBP3, IGFL3, IGSF5, IL17RE, IL20RB, IL6, ILDR1, INHA, INHBA, INSL4, INSR, INSYN2A, IQANK1, IRF5, IRX1, ISG15, ISM2, ITGA2, ITGB3, ITGB6, ITIH5, ITLN2, JPH2, JUP, KALRN, KAT2B, KCNB2, KCNE3, KCNK1, KCNK12, KCNK6, KCNN4, KCNS1, KCTD14, KDF1, KHDRBS3, KHK, KIAA0040, KIAA0319, KISS1, KL, KLB, KLC3, KLF4, KLF5, KLF8, KLHL35, KLRC2, KLRG2, KMO, KRT14, KRT16, KRT17, KRT23, KRT7, KRT8, KRT80, KYNU, L1TD1, LAD1, LAMC2, LARGE2, LCNL1, LCP1, LDHD, LEMD1, LGALS12, LGALS16, LGALS3, LGALS9, LGI3, LHFPL4, LHX6, LHX9, LIAT1, LLGL2, LMO3, LMTK3, LMX1A, LOC124903372, LOC124904411, LOC400499, LONRF2, LPCAT2, LRFN1, LRG1, LRMDA, LRP2, LRRC1, LRRC15, LRRC63, LRRC8E, LTBR, LTF, LTK, LURAP1, LURAP1L, LY6D, LY6E, LY6G6C, LYN, LYNX1, LYPD3, LYPD5, LYPD6B, LYSMD2, M1AP, MACC1, MAFA, MAFF, MAFK, MAL, MANSC1, MAOA, MAP3K7CL, MAP6, MAP7, MAPK13, MAPK4, MARVELD2, MARVELD3, MATN2, MBNL3, MBP, MCTP2, MDGA2, MED12L, MELTF, MERTK, MET, METTL27, MFAP5, MFSD6, MFSD6L, MGAT4A, MISP3, MMP8, MPP1, MPP7, MPZ, MPZL1, MPZL3, MR1, MRGPRX1, MS4A15, MST1R, MSX2, MT1G, MT1H, MTMR7, MTUS1, MTUS2, MUC15, MUC3A, MUC4, MUCL1, MVP, MX1, MXD1, MYL7, MYO5B, MYO5C, MYOD1, MYORG, NCCRP1, NCF1, NCMAP, NCOA3, NCR1, NDRG1, NECTIN4, NEURL1, NFIB, NGFR, NKX2-5, NKX3-2, NLRC4, NLRP10, NLRP12, NLRP3, NLRP7, NMRK2, NOS2, NOSTRIN, NPB, NPIPB2, NPNT, NR4A1, NR4A2, NRG3, NRROS, NRXN2, NSG1, NSG2, NTF4, NTMT2, NTS, NUCB2, NUDT19, NUDT8, NUPR1, NXNL2, OAS1, OAS2, OCA2, OCLN, OLIG3, OLR1, OMG, OPN3, OR2B6, OR2W3, OR5P2, OTUB2, OTULINL, OTX2, OVOL1, OXGR1, OXTR, P2RY6, PAGE4, PAQR5, PARP9, PATJ, PAX7, PCBP3, PCDH17, PCDHA13, PCDHA2, PCDHA7, PCDHGA3, PCDHGA4, PCDHGA5, PCDHGB3, PCP4L1, PDE11A, PDE2A, PDE6B, PDLIM2, PERP, PGC, PGCKA1, PGF, PHETA2, PHLDA2, PHLDB3, PHOSPHO1, PHYHIP, PIK3AP1, PILRA, PILRB, PIP5K1B, PITX3, PIWIL4, PKD1L2, PKP2, PKP3, PLA2G2A, PLA2G4A, PLAAT2, PLAAT3, PLAAT4, PLAAT5, PLAC9, PLB1, PLCG2, PLD5, PLD6, PLEK, PLEK2, PLEKHA6, PLEKHA7, PLEKHF1, PLEKHG6, PLEKHN1, PLIN4, PMEL, POMC, POU3F1, POU5F1, PPARG, PPARGC1A, PPL, PPM1B, PPM1N, PPP1R13L, PPY, PRAC1, PRIMA1, PRKCB, PRKCH, PRKCZ, PRKD1, PROM2, PRR15, PRR15L, PRR5, PRR5-ARHGAP8, PRR9, PRRG2, PRRT4, PRSS12, PRSS16, PRSS51, PRSS8, PSD4, PSG1, PSG11, PSG2, PSG3, PSG4, PSG5, PSG6, PSG7, PSG8, PSG9, PTCHD1, PTGDS, PTGES, PTK2B, PTN, PTPN3, PTPN5, PTPN6, PWWP2B, RAB11FIP1, RAB11FIP4, RAB11FIP5, RAB17, RAB19, RAB20, RAB25, RAB6C, RAB9A, RAP1GAP, RARRES1, RASA1, RASAL2, RASD1, RASD2, RASGEF1A, RASGEF1B, RASGRF1, RASGRF2, RASSF7, RASSF9, RBBP8NL, RBM24, RBM47, RBP7, REEP1, RHCG, RHOD, RHOV, RHPN2, RIPK3, RIPOR2, RLBP1, RNASEL, RNF128, RNF175, RNF223, RPL3L, RPS6KA1, RPS6KA5, RS1, RXRG, S100A16, S100A6, S100P, SACK1A, SACK1B, SACK1D, SACK1F, SACK1G, SACK1H, SAMD5, SAT1, SBSN, SBSPON, SCG3, SCIN, SCNN1A, SCRT2, SDC1, SDK1, SECISBP2L, SELENOT, SEMA3G, SEMA6A, SEMA7A, SERINC5, SERPINB9, SERPINF2, SFN, SGK1, SGPP1, SGSM1, SH2B2, SH2D4A, SH2D5, SH2D7, SH3BP5, SH3TC2, SHANK2, SIAH1, SIAH2, SIGIRR, SLAIN1, SLC12A8, SLC13A4, SLC15A2, SLC15A3, SLC16A10, SLC16A11, SLC16A13, SLC16A3, SLC17A5, SLC18A1, SLC19A3, SLC22A11, SLC27A2, SLC27A6, SLC28A3, SLC2A1, SLC2A12, SLC2A3, SLC2A5, SLC30A2, SLC30A3, SLC35F3, SLC38A3, SLC38A4, SLC38A9, SLC39A4, SLC40A1, SLC41A2, SLC43A2, SLC44A3, SLC49A3, SLC49A4, SLC52A1, SLC52A3, SLC68A1, SLC6A4, SLC7A10, SLC7A4, SLC7A7, SLC7A8, SLC9A2, SLC9A4, SLC9A7, SLN, SMAD7, SMAGP, SMARCA2, SMIM43, SMPDL3B, SMYD1, SNAI3, SNED1, SNX31, SORT1, SOWAHA, SOX1, SOX7, SP6, SPAG1, SPDYA, SPDYC, SPINT1, SPINT2, SPMIP5, SPMIP8, SPNS2, SPOCK2, SPP1, SPR, SRRM3, SSH3, SSUH2, ST3GAL1, ST3GAL6, ST6GALNAC1, STARD10, STEAP4, STON2, STS, STX11, STXBP2, SUN3, SUSD2, SUSD3, SUSD4, SVOP, SVOPL, SYNPR, SYT16, SYT17, SYT7, TACSTD2, TBC1D2, TBX2, TBX20, TBX3, TC2N, TCAF2, TCERG1L, TCF15, TCL1B, TCP11L2, TDRD7, TDRP, TENT5A, TESK2, TFAP2C, TFCP2L1, TFEB, TFPI, THEM5, THRB, TICAM1, TIGD3, TINAGL1, TINCR, TIPE3, TJP2, TJP3, TLE2, TMBIM1, TMC4, TMC5, TMEM102, TMEM125, TMEM139, TMEM140, TMEM144, TMEM184A, TMEM220, TMEM255B, TMEM37, TMEM40, TMEM45B, TMEM52, TMEM52B, TMEM54, TMEM61, TMEM62, TMOD1, TMPRSS13, TMPRSS2, TNFAIP3, TNFRSF1B, TNK1, TNNT1, TNNT2, TNS4, TOR4A, TPD52, TRABD2A, TRABD2B, TRADD, TREH, TREM1, TREML2, TRIM17, TRIM34, TRIM55, TRIML1, TRIML2, TRPM3, TRPV2, TRPV3, TSKS, TSPAN1, TSPAN15, TSPAN2, TSPO, TSTD1, TTC22, TTC39A, TUBAL3, TUBB4A, TULP1, TULP2, TVP23A, UBALD2, UCP1, UGT8, UNC13C, UNC13D, UPK1B, UPK2, UPP1, USH1C, USP43, VAMP8, VAV3, VEGFB, VGLL1, VGLL2, VSIR, VSNL1, VSTM5, VWA1, VWA5A, WNK2, WNT11, WNT3A, WNT9A, WWC1, XAGE3, XCR1, XKR9, YPEL4, ZBED2, ZBTB7C, ZFAT, ZFP57, ZNF114, ZNF165, ZNF208, ZNF257, ZNF366, ZNF469, ZNF492, ZNF676, ZNF728, ZNF729, ZNF750, ZNF98, ZNRF2
Column: mmc7.xlsx-Feuil3-ensembl_ID

Genes (1080): A2ML1, A4GALT, AADACL3, ABCA13, ABCA4, ABHD11, ABHD5, ABTB2, ACADL, ACAN, ACE2, ACER2, ACHE, ACKR2, ACKR3, ACOT4, ACOXL, ACP3, ACTC1, ACTR3C, ADAM18, ADAM8, ADAMTSL2, ADAMTSL4, ADAMTSL5, ADCY10, ADCY5, ADGRE5, ADGRG1, ADGRG5, ADIRF, ADORA2B, ADRA1B, AIRE, AK7, AKAP14, ALDH3B2, ALLC, ALOX15, ALOX15B, ALOX5, ALOXE3, ALPG, AMZ1, ANGPT4, ANKRD18A, ANKRD2, ANKS1A, ANOS1, ANXA3, ANXA9, AP1M2, APBB1IP, APOA1, APOA2, APOBEC3G, APOBEC3H, APOBR, APOL1, APOL4, AQP3, ARC, ARFGEF3, ARHGAP27, ARHGAP30, ARHGAP40, ARHGAP8, ARRDC1, ART3, ART4, ATAD3C, ATP10D, ATP1A4, ATP2A3, ATP6V0A4, ATP6V0D2, ATP6V1C2, ATP8B1, AVPI1, AVPR1A, B3GNT9, B4GALNT3, BAIAP2L1, BAIAP3, BCAN, BCL11B, BEAN1, BHLHA15, BHLHE40, BHLHE41, BICDL1, BIK, BIN2, BLNK, BMP6, BNIPL, BSND, BST2, BTBD16, BTK, C10orf95, C12orf75, C19orf33, C19orf67, C1QTNF9B, C1orf105, C1orf115, C1orf116, C1orf21, C1orf210, C1orf94, C2orf15, C2orf72, C3orf70, C3orf80, C6orf132, C7orf57, C8G, CA12, CA2, CA5B, CACNA1B, CACNG4, CAGE1, CALHM2, CAMSAP3, CAPN12, CAPN6, CAPN8, CARD14, CARMIL2, CASP4, CASR, CATSPERB, CATSPERG, CBLC, CBX7, CCKBR, CCNE1, CCNI2, CCNO, CCR7, CCSAP, CCSER1, CD164L2, CD274, CD300A, CD55, CD8B2, CD9, CDC42BPG, CDC50B, CDCP1, CDH1, CDH10, CDH11, CDH16, CDH5, CDH7, CDKN1C, CDS1, CEACAM1, CEBPA, CEBPB, CEP170B, CERCAM, CFAP300, CFD, CFH, CGA, CGB3, CGB5, CGB7, CGB8, CGN, CGREF1, CHI3L2, CHST8, CIMAP1B, CIMAP3, CKMT1A, CKMT1B, CKMT2, CLDN3, CLDN4, CLDN6, CLDN7, CLDN9, CLIC3, CLIC5, CMTM8, CNPY1, CNTN2, COBL, COL19A1, COPZ2, CPM, CR2, CRB3, CRYBB3, CRYBG1, CRYBG2, CRYM, CSF2RA, CSF2RB, CSF3R, CSGALNACT1, CSMD1, CST1, CST6, CTSH, CTSL, CTSV, CTXND1, CXCL11, CXCL16, CXCR6, CYP11A1, CYP19A1, CYP26A1, CYP2C18, CYP2C19, CYP2J2, CYRIA, CYSLTR2, DACT2, DAO, DAW1, DBNDD1, DCAF6, DCDC2, DDR1, DEGS2, DENND1C, DENND2D, DEPP1, DHDH, DHRS2, DHRS9, DIO3, DLGAP2, DLX3, DLX4, DLX6, DMKN, DNAH3, DNAH8, DNAJC5B, DNAJC6, DNASE2, DOCK9, DPEP2, DPP4, DPYD, DRC10, DRC11, DTX3L, DUOX1, DUOXA1, DYSF, E2F8, EAF2, ECHDC2, EDNRB, EEF1A2, EEIG1, EFCAB13, EGFLAM, EGLN3, ELMO1, ELOVL7, EMP2, EN2, ENDOU, ENPEP, ENPP1, ENPP5, ENTPD1, ENTPD3, ENTREP1, EOMES, EPAS1, EPB41L4B, EPCAM, EPHA1, EPHA10, EPHX3, EPN3, EPO, EPS8L1, EPS8L2, EPSTI1, ERBB3, ERICH5, ERRFI1, ERVFRD-1, ERVH48-1, ERVMER34-1, ERVV-1, ERVV-2, ERVW-1, ESRP1, ESRP2, ESRRG, ESX1, EVPL, EXPH5, EZR, F10, F11R, FA2H, FAAH2, FADS3, FADS6, FAM151A, FAM184A, FAR2, FAT2, FBXL8, FBXO27, FBXO32, FDX1, FGD3, FGF11, FGF5, FGR, FHDC1, FIBCD1, FLVCR2, FMNL1, FOLR1, FOXA1, FOXA3, FOXD4, FOXI1, FOXI3, FOXL2, FOXL2NB, FOXO4, FOXO6, FREM1, FRMD3, FRMPD1, FRRS1, FST, FURIN, FXYD3, FYB1, FYB2, FZD5, GAB2, GABBR2, GABRA2, GABRP, GADD45G, GALNT3, GALNT6, GARIN1B, GARIN4, GASK1A, GAST, GATA2, GATA3, GATM, GBGT1, GBP1, GCM1, GCM2, GCNT1, GDF15, GDPD2, GDPD5, GFRA2, GIPC2, GJB3, GJB5, GJD2, GJD3, GLA, GLB1, GLCCI1, GLDN, GLS2, GLUD2, GNA14, GOLGA6L9, GOLT1A, GPAT3, GPR143, GPR146, GPR157, GPR158, GPR37L1, GPR68, GPR78, GPR87, GPRC5A, GPRIN2, GRAMD2A, GRAMD2B, GRB7, GRHL1, GRID2IP, GRIN1, GRM3, GRTP1, GSKIP, GSTA3, GUCY2C, GUCY2D, H1-2, H2BC12, H2BC18, H2BC26, HAP1, HAS1, HEATR4, HERC6, HES2, HEXIM1, HHIPL2, HID1, HLA-B, HLA-G, HMOX1, HMX1, HNF4A, HOOK1, HOPX, HPCAL1, HPGD, HPN, HPSE, HS3ST1, HSD17B1, HSH2D, HSPA1B, HSPA2, HSPA6, HSPB8, HTR1D, HTR4, HTRA4, ICAM5, IFI16, IFI35, IFI6, IFIH1, IFIT1, IGFBP3, IGFL3, IGSF5, IL17RE, IL20RB, IL6, ILDR1, INHA, INHBA, INSL4, INSR, INSYN2A, IQANK1, IRF5, IRX1, ISG15, ISM2, ITGA2, ITGB3, ITGB6, ITIH5, ITLN2, JPH2, JUP, KALRN, KAT2B, KCNB2, KCNE3, KCNK1, KCNK12, KCNK6, KCNN4, KCNS1, KCTD14, KDF1, KHDRBS3, KHK, KIAA0040, KIAA0319, KISS1, KL, KLB, KLC3, KLF4, KLF5, KLF8, KLHL35, KLRC2, KLRG2, KMO, KRT14, KRT16, KRT17, KRT23, KRT7, KRT8, KRT80, KYNU, L1TD1, LAD1, LAMC2, LARGE2, LCNL1, LCP1, LDHD, LEMD1, LGALS12, LGALS16, LGALS3, LGALS9, LGI3, LHFPL4, LHX6, LHX9, LIAT1, LLGL2, LMO3, LMTK3, LMX1A, LONRF2, LPCAT2, LRFN1, LRG1, LRMDA, LRP2, LRRC1, LRRC15, LRRC63, LRRC8E, LTBR, LTF, LTK, LURAP1, LURAP1L, LY6D, LY6E, LY6G6C, LYN, LYNX1, LYPD3, LYPD5, LYPD6B, LYSMD2, M1AP, MACC1, MAFA, MAFF, MAFK, MAL, MANSC1, MAOA, MAP3K7CL, MAP6, MAP7, MAPK13, MAPK4, MARVELD2, MARVELD3, MATN2, MBNL3, MBP, MCTP2, MDGA2, MED12L, MELTF, MERTK, MET, METTL27, MFAP5, MFSD6, MFSD6L, MGAT4A, MICAL2, MISP3, MMP8, MPP1, MPP7, MPZ, MPZL1, MPZL3, MR1, MRGPRX1, MS4A15, MST1R, MSX2, MT1G, MT1H, MTMR7, MTUS1, MTUS2, MUC15, MUC3A, MUC4, MUCL1, MVP, MX1, MXD1, MYL7, MYO5B, MYO5C, MYOD1, MYORG, NCCRP1, NCF1, NCMAP, NCOA3, NCR1, NDRG1, NECTIN4, NEURL1, NFIB, NGFR, NKX2-5, NKX3-2, NLRC4, NLRP10, NLRP12, NLRP3, NLRP7, NMRK2, NOS2, NOSTRIN, NPB, NPIPB2, NPNT, NR4A1, NR4A2, NRG3, NRROS, NRXN2, NSG1, NSG2, NTF4, NTMT2, NTS, NUCB2, NUDT19, NUDT8, NUPR1, NXNL2, OAS1, OAS2, OCA2, OCLN, OLIG3, OLR1, OMG, OPN3, OR2B6, OR2W3, OR5P2, OTUB2, OTULINL, OTX2, OVOL1, OXGR1, OXTR, P2RY6, PAGE4, PAK6, PAQR5, PARP9, PATJ, PAX7, PCBP3, PCDH17, PCDHA13, PCDHA2, PCDHA7, PCDHGA3, PCDHGA4, PCDHGA5, PCDHGB3, PCP4L1, PDE11A, PDE2A, PDE6B, PDLIM2, PERP, PGC, PGCKA1, PGF, PHETA2, PHLDA2, PHLDB3, PHOSPHO1, PHYHIP, PIK3AP1, PILRA, PILRB, PIP5K1B, PITX3, PIWIL4, PKD1L2, PKP2, PKP3, PLA2G2A, PLA2G4A, PLAAT2, PLAAT3, PLAAT4, PLAAT5, PLAC9, PLB1, PLCG2, PLD5, PLD6, PLEK, PLEK2, PLEKHA6, PLEKHA7, PLEKHF1, PLEKHG6, PLEKHN1, PLIN4, PMEL, POMC, POU3F1, POU5F1, PPARG, PPARGC1A, PPL, PPM1B, PPM1N, PPP1R13L, PPY, PRAC1, PRIMA1, PRKCB, PRKCH, PRKCZ, PRKD1, PROM2, PRR15, PRR15L, PRR5, PRR5-ARHGAP8, PRR9, PRRG2, PRRT4, PRSS12, PRSS16, PRSS51, PRSS8, PSD4, PSG1, PSG11, PSG2, PSG3, PSG4, PSG5, PSG6, PSG7, PSG8, PSG9, PTCHD1, PTGDS, PTGES, PTK2B, PTN, PTPN3, PTPN5, PTPN6, PWWP2B, RAB11FIP1, RAB11FIP4, RAB11FIP5, RAB17, RAB19, RAB20, RAB25, RAB6C, RAB9A, RAP1GAP, RARRES1, RASA1, RASAL2, RASD1, RASD2, RASGEF1A, RASGEF1B, RASGRF1, RASGRF2, RASSF7, RASSF9, RBBP8NL, RBM24, RBM47, RBP7, REEP1, RHCG, RHOD, RHOV, RHPN2, RIPK3, RIPOR2, RLBP1, RNASEL, RNF128, RNF175, RNF223, RPL3L, RPS6KA1, RPS6KA5, RS1, RXRG, S100A16, S100A6, S100P, SACK1A, SACK1B, SACK1D, SACK1F, SACK1G, SACK1H, SAMD5, SAT1, SBSN, SBSPON, SCG3, SCIN, SCNN1A, SCRT2, SDC1, SDK1, SECISBP2L, SELENOT, SEMA3G, SEMA6A, SEMA7A, SERINC5, SERPINB9, SERPINF2, SFN, SGK1, SGPP1, SGSM1, SH2B2, SH2D4A, SH2D5, SH2D7, SH3BP5, SH3TC2, SHANK2, SIAH1, SIAH2, SIGIRR, SLAIN1, SLC12A8, SLC13A4, SLC15A2, SLC15A3, SLC16A10, SLC16A11, SLC16A13, SLC16A3, SLC17A5, SLC18A1, SLC19A3, SLC22A11, SLC27A2, SLC27A6, SLC28A3, SLC2A1, SLC2A12, SLC2A3, SLC2A5, SLC30A2, SLC30A3, SLC35F3, SLC38A3, SLC38A4, SLC38A9, SLC39A4, SLC40A1, SLC41A2, SLC43A2, SLC44A3, SLC49A3, SLC49A4, SLC52A1, SLC52A3, SLC68A1, SLC6A4, SLC7A10, SLC7A4, SLC7A7, SLC7A8, SLC9A2, SLC9A4, SLC9A7, SLN, SMAD7, SMAGP, SMARCA2, SMIM43, SMPDL3B, SMYD1, SNAI3, SNED1, SNX31, SORT1, SOWAHA, SOX1, SOX7, SP6, SPAG1, SPDYA, SPDYC, SPINT1, SPINT2, SPMIP5, SPMIP8, SPNS2, SPOCK2, SPP1, SPR, SRRM3, SSH3, SSUH2, ST3GAL1, ST3GAL6, ST6GALNAC1, STARD10, STEAP4, STON2, STS, STX11, STXBP2, SUN3, SUSD2, SUSD3, SUSD4, SVOP, SVOPL, SYNPR, SYT16, SYT17, SYT7, TACSTD2, TBC1D2, TBX2, TBX20, TBX3, TC2N, TCAF2, TCERG1L, TCF15, TCL1B, TCP11L2, TDRD7, TDRP, TENT5A, TESK2, TFAP2C, TFCP2L1, TFEB, TFPI, THEM5, THRB, TICAM1, TIGD3, TINAGL1, TINCR, TIPE3, TJP2, TJP3, TLE2, TMBIM1, TMC4, TMC5, TMEM102, TMEM125, TMEM139, TMEM140, TMEM144, TMEM184A, TMEM220, TMEM255B, TMEM37, TMEM40, TMEM45B, TMEM52, TMEM52B, TMEM54, TMEM61, TMEM62, TMOD1, TMPRSS13, TMPRSS2, TNFAIP3, TNFRSF1B, TNK1, TNNT1, TNNT2, TNS4, TOR4A, TPD52, TRABD2A, TRABD2B, TRADD, TREH, TREM1, TREML2, TRIM17, TRIM34, TRIM55, TRIML1, TRIML2, TRPM3, TRPV2, TRPV3, TSKS, TSPAN1, TSPAN15, TSPAN2, TSPO, TSTD1, TTC22, TTC39A, TUBAL3, TUBB4A, TULP1, TULP2, TVP23A, UBALD2, UCP1, UGT8, UNC13C, UNC13D, UPK1B, UPK2, UPP1, USH1C, USP43, VAMP8, VAV3, VEGFB, VGLL1, VGLL2, VSIR, VSNL1, VSTM5, VWA1, VWA5A, WNK2, WNT11, WNT3A, WNT9A, WWC1, XAGE3, XCR1, XKR9, YPEL4, ZBED2, ZBTB7C, ZFAT, ZFP57, ZNF114, ZNF165, ZNF208, ZNF257, ZNF366, ZNF469, ZNF492, ZNF676, ZNF728, ZNF729, ZNF750, ZNF98, ZNRF2
Column: mmc7.xlsx-Feuil3-gene_short_name

Paper: PMC11261405 (part 2 of 2)
